Gene lists read by software from the paper's tables and supplementary files (Rummagene). Names were converted to human gene symbols, whatever the organism studied; row order is not kept.

Genes (1609): NEUROD1, SOX12, ZNF667, ARID2, FOXI3, EGR3, TAL2, TRAFD1, LHX8, ZNF683, GTF2IRD2, HDX, ZNF536, MSX1, SP140L, SGSM2, GPBP1L1, PDX1, PGR, ZSCAN1, FOXI1, KLF14, FOXC2, ZNF316, HMX3, MYRF, ZNF136, MESP1, ZFPM2, ZNF362, E4F1, ZBTB1, TBXT, BRF2, ZNF182, ZBTB12, ZNF735, CREM, ZNF569, BARHL1, ZNF516, ZNF92, GLYR1, PAX6, NFKB1, ZNF180, ZFP30, HIF3A, ZNF222, VAX2, ZNF44, FLYWCH1, OVOL3, CDX1, FOXF2, ZNF34, HOXC13, ALX3, NR3C1, YBX1, ZNF70, HIVEP3, TBR1, NACC2, ELK4, HMX2, MIXL1, MAFK, HOXA4, ZNF219, ZNF594, CBLL2, OTP, GLI3, GBX2, ZNF860, ZNF25, HOXC6, PPARA, PITX3, TBX2, ZNF212, BHLHE41, ZNF785, MXD3, ZNF787, ZXDB, ZNF207, ZNF764, LHX4, ZNF174, LIN54, ZNF10, PBX2, ZNF564, ZNF592, TWIST1, EGR1, KLF13, ZNF789, KLF11, ZNF280C, ZNF418, TGIF1, FOXO1, ZNF575, TBX15, ZSCAN31, BACH2, ZNF747, FOXD4L1, ZNF763, THAP8, ZNF225, SCMH1, ZBTB38, EPAS1, MBD3, RUNX3, TBX21, POU3F1, ZSCAN30, ZNF281, MAZ, SP100, DEAF1, ZNF395, ISL2, ZNF317, ZNF726, ZNF804B, ZNF432, MITF, ZNF248, MEF2D, TIGD7, HOXB6, MBNL2, KLF2, HIF1A, ZNF836, STAT3, TBP, ZNF436, MTERF1, SIX1, HOXB3, MECOM, MYCL, STAT1, ZNF595, POU5F1B, ZNF423, ZNF675, SNAPC5, SALL2, TBPL1, JDP2, AKNA, HMBOX1, GATA4, ISL1, ZNF676, ZNF610, SOX30, ZNF541, GMEB1, ZFP69B, CENPB, ZNF202, TBX20, ZNF512, ZNF189, HOXA6, SKI, ZBTB40, ZNF282, ZNF449, PITX1, FOXO4, PRDM14, ZNF366, ZNF599, KLF16, ZNF22, KLF12, SOX6, ZNF615, ZNF273, ZNF17, ZFP69, FOXC1, PEG3, DLX1, THAP4, ZNF671, ESR2, NR4A2, SOX8, RORB, CCDC17, HOXB2, SOX11, ZNF784, ZNF648, ZNF800, ZNF467, ZNF471, MBD2, ZSCAN18, GTF2IRD1, ETV1, FOXB2, ZNF263, ZNF140, ZBTB26, ZBTB49, NFATC3, VENTX, BMAL1, AKAP8, SLC2A4RG, IKZF4, ZHX1, ZNF230, ZNF319, ZNF587, ATF6B, SEBOX, ZNF707, RUNX2, NR4A3, ZNF705D, RFX1, ZNF551, ZNF385A, CREBL2, FBXL19, ZNF143, MYPOP, ZFAT, BATF, ZNF236, ZNF428, ZNF488, ZSCAN10, MSX2, TLX1, NR1I2, LBX1, RARA, ZNF208, CLOCK, SRCAP, DLX4, FOXK1, ZNF804A, ZNF646, ZNF793, SETDB1, SMAD9, TRPS1, CREBZF, ARGFX, ZBTB8A, ATF3, LBX2, ZXDA, CHAMP1, PLAG1, ZNF692, RXRG, ZNF415, DMRT1, FOXJ3, PHF20, JRKL, TIGD1, FOXN1, RBAK, NKRF, SAFB2, ERG, ZNF300, TFDP2, ZNF12, SNAI1, SMAD3, ZNF534, ZNF473, ZNF653, JUND, ZNF729, ZIM2, ZNF540, NFYB, FOXD4L5, ZZZ3, XPA, TP73, ZC3H8, HSF4, ZKSCAN8, ZFP1, ZNF320, NRF1, ZNF490, RBPJL, ZNF655, TERF2, ZNF214, TEF, PAX4, NEUROD2, GMEB2, ZNF654, TBX18, ZIK1, ZNF177, NPAS2, ZNF235, ARX, FOXK2, ZNF280D, ZNF776, PRMT3, FOXJ2, FOXE1, ESR1, TCF15, TLX2, GZF1, HLF, NEUROG1, HOXA11, LYL1, ZNF404, HES2, CENPT, HSF1, ZNF83, SNAPC4, KLF7, ZNF410, SCRT2, ZBTB39, PLSCR1, GATA2, TMF1, ZNF566, SIX3, FOXS1, ELF2, BCL6B, SP1, HMGA1, FOXA1, ZNF585A, SON, FAM170A, BBX, ELF5, POU2AF1, ZNF165, DRGX, ZNF135, IRX5, RAX2, RXRB, ZNF552, ZNF420, CENPX, ZNF525, HAND1, IRF9, ASCL5, ZNF283, ZKSCAN7, FOXN3, BARHL2, RAG1, ZNF791, DBP, TBX6, TCF21, ZFHX2, ZNF2, ZNF727, ZNF275, FIZ1, ELF3, TFCP2L1, ZNF486, ZNF805, ZNF843, L3MBTL1, TCF3, ZNF253, ZNF628, ZBTB25, ZNF417, FOXD3, MSGN1, BSX, TBX5, FOXP3, NFATC4, ZNF658, ZNF233, MXD1, JUN, L3MBTL3, ZBED4, MYNN, RLF, IRF3, ZNF416, ZNF326, ZNF714, ZNF543, ISX, NR2C2, HLX, ZNF69, ZBTB16, BARX1, MYT1L, FOSL1, ZNF26, ZNF624, EBF1, ZBTB48, ZNF296, CREB3L3, ZNF155, ZSCAN12, KAT7, CASZ1, ZFHX4, FOXD4, RFX4, THAP12, ZNF107, ZNF519, CXXC4, FOXR2, PRDM6, ZFY, FOXP1, KLF15, ZFP37, ZNF76, ARHGAP35, ZNF670, ALX1, ZIC5, FLI1, NR2F6, ZFP3, ZNF554, ZNF511, MYB, TSHZ2, ZSCAN2, ZFP42, POU5F1, SKOR1, CEBPA, KDM2A, BHLHA9, CRX, HMGA2, LHX3, ZNF607, ZNF274, ZBTB33, KLF4, THAP7, KMT2A, ZNF625, ZNF506, HOXC10, ZNF711, ETV3L, YY1, RFX7, ZNF503, ZNF639, PRDM4, SOHLH1, ZNF582, TBX22, ARID5B, ZNF532, ZNF586, HIC2, DBX1, ZNF474, BNC2, ZNF556, OLIG1, CDC5L, ZNF354C, ZNF689, ZNF85, DUXA, SNAI3, NANOG, ZNF497, ZNF99, OSR2, BAZ2B, TP63, TEAD1, ZNF501, CREB5, ZNF668, ZBTB22, THAP2, ZNF407, IRX4, CDX2, ZNF774, NANOGNB, ZNF304, NFIL3, ZNF626, FOXN2, ZNF865, ZSCAN23, ZNF605, SKOR2, HOXA7, SPIB, HMG20A, FOSB, DLX2, ZNF141, MEIS2, GFI1B, ASCL2, KCNIP3, SOX4, FEZF1, SETBP1, ZNF112, TFAP2C, SOX14, ZNF425, ZNF264, HOXC5, ZNF157, E2F3, ETV5, SOX18, ZBTB47, SIX5, BPTF, ZNF479, ZNF446, NR1I3, MNX1, ZNF814, ZNF613, TBX19, WT1, ZNF121, SP8, SPI1, USF3, ZNF577, ZNF677, MAFF, ZNF35, IRF1, NFIB, PBX4, NFKB2, LEUTX, ZNF19, ADNP, ZNF41, ZNF200, REXO4, ZNF468, ONECUT1, HOXC9, LHX2, ZNF507, ZNF682, ZNF45, GRHL3, POU4F2, ZNF629, ZNF445, DUX4, RORA, ZBTB34, ZNF439, TFAP4, ZNF716, NR1H3, HOXB8, E2F4, ZNF728, ZNF331, STAT5A, ZNF672, THAP1, NCOA1, USF2, FOXA2, CUX1, SPZ1, GLIS3, ZBTB9, AEBP1, PROX2, ZBTB5, HOXD8, ZFP82, ZFP2, ZNF888, HOXA3, ZNF429, ZNF284, ZNF850, BHLHE22, ZNF514, MXD4, HOMEZ, ONECUT2, ZIM3, ESRRG, NHLH2, GATAD2A, ZNF138, HIC1, POU2F1, TCF23, ZNF750, ZNF280B, ZNF382, SCML4, LMX1B, DNMT1, ZNF529, ZSCAN21, RFX6, ZNF280A, ZNF831, NFE2, ZNF530, ZNF408, SOX15, SATB1, REL, DLX5, ZNF75D, HSFX1, ZNF493, ZNF184, ZNF223, VSX1, MYT1, MTERF4, PPARD, RHOXF2, PRRX2, ZHX2, ZNF705A, ZNF701, ZNF875, OVOL1, ZNF713, SCAND3, GATA5, LCOR, SATB2, CREB1, IRF5, ZBTB14, ADNP2, ZBED11, HNF4G, AIRE, MGA, MYF5, NR2E1, ZNF292, ZNF318, SETDB2, TFDP3, ZBTB7B, HMGN3, MKX, CDX4, GLIS1, ZNF329, MLXIP, ZNF24, ZNF512B, NR3C2, TERB1, SOX9, ZNF229, SPDEF, IRF8, ZNF358, TCFL5, PRDM5, HOXA9, ST18, SIM2, CEBPD, HOXD12, ZNF780A, PAX2, ZIC3, ZNF175, PHF21A, ZNF347, ZNF79, ZNF559, THRB, ZFP91, NPAS3, VDR, LEF1, PRDM1, ASCL4, ZKSCAN4, GPBP1, FOXO3, ZNF768, IKZF5, LHX1, ZNF517, FOXO6, ZNF528, ZNF732, PRDM10, ZNF496, RFX3, ZNF821, HNF4A, BACH1, HSFY2, KIN, CXXC1, ZNF221, YBX3, EVX1, ZNF777, POU6F2, ZFP90, FOSL2, AHRR, CEBPE, ZNF703, ZNF398, ZKSCAN5, ZBTB35, DMRTA2, SP110, KLF17, ZNF333, ZNF148, SOX13, ZNF770, ZNF114, ZBTB43, CGGBP1, ZIC4, KLF8, ZNF32, ZNF397, IRF2, HOXC11, ZNF766, VEZF1, ZNF697, E2F6, THAP5, ZNF365, RHOXF2B, CREB3L1, PURA, ZFP57, ZNF783, LCORL, DDIT3, NFXL1, ZFHX3, ZNF195, SNAPC2, MYRFL, NFYA, TIGD4, ZNF611, ZFX, CHCHD3, HES6, ZNF687, ZNF544, BMAL2, THRA, HES4, ZNF740, ZNF234, ZNF724, ZNF706, ZNF775, ZEB1, ZNF492, NFE2L3, PITX2, BHLHE40, SP5, FEZF2, TBX10, PKNOX1, PTF1A, DPF3, TBX1, CENPA, TCF7L2, TIGD2, TGIF2LY, ZNF324B, TFAP2B, ZNF77, ZNF761, ZSCAN5A, ZNF43, ZNF614, ZNF710, NEUROD6, ZNF93, ARID3C, ZNF808, GRHL2, EHF, ZNF134, PAX7, PKNOX2, ZNF442, ASH1L, PURB, POGK, ZNF695, PRDM16, ZNF3, MEIS1, ZNF589, ZNF268, ZNF71, ZNF558, ZFP41, SP3, MTERF3, PAX3, TEAD3, ZNF573, ELF1, GBX1, ZNF462, PRDM13, EGR2, ZBTB18, HSFY1, ETS1, ETV6, TGIF2LX, INSM1, HINFP, FOXR1, LMX1A, TSHZ1, ZSCAN16, ZNF581, ZNF521, EEA1, GLI2, ZNF266, HIVEP2, NR2F2, ZNF660, CSRNP1, THAP10, GATA3, AHCTF1, ZNF609, POU1F1, CSRNP3, HES3, KLF10, DRAP1, ONECUT3, ZFPM1, ZNF571, POU3F2, SREBF2, SMAD5, RXRA, MSC, ATOH8, PA2G4, ATF7, ZNF649, PHOX2A, ZNF574, HOXD3, ZNF606, SRF, ZNF385D, SMYD3, TPRX1, GTF3A, ZNF678, ZNF736, ZNF548, ZNF80, HSF2, HOXC8, GLI1, NFYC, ZNF250, ZBTB32, FOXP2, ZNF792, FOS, IKZF2, CEBPZ, ZNF878, MAFG, TP53, ZNF124, THAP11, GSX2, TAL1, NFE2L2, ELK3, SOX10, PURG, MYSM1, ESRRA, ZNF226, SP9, TTF1, HSFX2, NCOA2, CREB3L2, HEYL, PLAGL1, SOX5, ZBTB21, TCF7, RAX, ZNF688, ELF4, ARID5A, ZNF84, ZNF827, POU3F4, ZBTB7A, IKZF3, KMT2B, CREB3, GLI4, TOPORS, ZNF8, ZNF491, ZNF746, MAF, ZBTB45, SMAD4, ZNF14, ZSCAN32, NR1D1, ZNF669, MYF6, TIGD5, MTF2, ZNF470, ZBTB46, ZNF691, HBP1, NFX1, RBPJ, ZNF33A, ZNF443, TRERF1, DMTF1, SAFB, ZNF772, ZNF81, ZNF341, TCF4, ANKZF1, TFEB, SREBF1, CPXCR1, YY2, MEOX2, FOXL1, ZNF232, GFI1, DPF1, SOX7, ZNF778, DACH1, HOXA1, JAZF1, HES5, ZNF580, ZNF227, GABPA, ZNF169, ANHX, NR5A1, ZNF254, ZNF302, EGR4, ZNF587B, ATF1, TSC22D1, ZNF205, PRR12, SPEN, ZNF597, ATF6, ZNF665, MYC, ZNF260, ZNF480, ZNF324, ZNF133, ZNF598, ZNF644, BCL11B, ZNF91, DMRT2, SIX4, ZNF350, TCF12, AHR, BARX2, ZSCAN4, SMAD1, ZNF311, KLF9, ETV2, ZNF547, CPEB1, GLMP, ATOH7, ZBTB3, ZNF627, ZNF576, ZFP14, GRHL1, ZNF717, EN1, ZNF251, HOXD1, DLX6, NFIA, NFATC1, TFEC, PPARG, DLX3, ZNF684, TWIST2, ZNF469, ZNF584, ZNF160, SRY, ZNF441, ZNF90, INSM2, ZNF146, MYCN, PCGF6, CAMTA1, GTF2I, FERD3L, ZBED3, ESRRB, ZNF500, OVOL2, ZNF621, IRX1, ZBTB42, ZNF391, TFE3, ZFP64, MEF2A, SP140, GSC, DMRTB1, LHX5, GSX1, ZNF132, ZFP92, HOXA13, NFAT5, POU3F3, FOXL2, ZSCAN22, PLAGL2, TLX3, ZBTB2, HOXC12, ZNF33B, FOXQ1, CC2D1A, SP2, CAMTA2, ZKSCAN1, FOXD1, ZNF181, IRX3, KCMF1, ZSCAN5B, ZNF623, REPIN1, ZNF337, NR5A2, ZNF852, ASCL1, ZNF718, POU4F3, ZSCAN20, ZKSCAN3, ZNF585B, EN2, THAP6, E2F8, ZNF730, ZNF287, ZNF526, FOXM1, ZNF518A, ZNF276, USF1, NHLH1, SHOX, SCX, OSR1, WIZ, MAFA, MYOG, HOXA10, ZNF30, HELT, MBD1, AHDC1, RFX8, HOXD11, ZNF681, CTCFL, EMX2, POU4F1, MNT, ZNF846, ZNF835, OTX2, HNF1B, ZFP62, RBSN, SOX17, ZNF816, HOXB4, PCGF2, ZFP28, E2F7, ZNF383, ZNF773, IRF6, ZNF749, NR2C1, ZBTB10, MYBL2, ZNF431, STAT5B, TFDP1, HSF5, ZNF154, PRDM15, ZNF618, ZNF844, ZNF853, KLF6, NFE2L1, FOXD4L6, RBCK1, ATF5, ZNF830, MBD6, HIVEP1, PROP1, RORC, IRF7, ZNF334, ZNF285, SALL3, TET1, ZNF562, NR1D2, HOXA2, EBF4, ZNF616, HOXD13, CBX2, NEUROG2, ZNF652, IRF4, ELK1, ZNF454, ETV7, ZNF224, ZNF484, ZNF641, ZNF211, ASCL3, DPRX, FOXB1, ZNF570, EBF2, ZNF16, HOXB9, ZBTB11, ZIC2, ZNF117, NFIX, HOXB5, NOBOX, NOTO, PBX3, ZNF880, ARID3A, SCRT1, DACH2, ZNF560, NR1H4, ZNF267, HES1, RHOXF1, ZNF98, SALL4, TIGD6, ZSCAN25, NFIC, ZNF879, NEUROD4, TEAD2, ZNF286A, TBPL2, BHLHE23, AEBP2, TFAP2E, UBP1, CEBPG, ZNF142, GCM2, ZBED2, CARF, MEF2B, MSANTD1, BNC1, HESX1, OTX1, ZBTB4, NPAS1, FOXN4, RFX5, ESX1, MECP2, ZNF737, FOXG1, IRX2, GLIS2, OLIG2, ZNF527, BAZ2A, HOXB13, ZNF57, SNAI2, CTCF, ZXDC, ZNF18, ZNF555, ZNF485, CIC, NRL, ZNF829, FOXE3, ZNF433, LIN28B, TGIF2, TCF20, ZBTB24, ZNF354A, PHF1, ZNF782, ZSCAN5C, ZNF239, ZNF704, ZNF699, BCL6, FOXH1, MEOX1, ZNF561, SIM1, ZGLP1, DZIP1, GTF2B, HOXB1, ZNF460, NAIF1, ZNF510, ZBTB8B, GATA1, ZNF705G, HOXD4, ZGPAT, NR4A1, IKZF1, ZNF891, HAND2, THAP3, ZNF765, ZNF883, AR, ZKSCAN2, KLF3, ZNF451, SIX2, ZNF780B, ZBTB41, RUNX1, RARB, PRDM12, ZNF662, NPAS4, ZNF426, NEUROG3, CREB3L4, SALL1, HNF1A, TBX4, ZNF572, ZNF679, ZNF217, ZMAT1, ALX4, DNTTIP1, RELB, JRK, MSANTD3, KDM5B, TCF7L1, THAP9, MEIS3, ZNF444, ZIC1, HOXB7, CENPS, BCL11A, PIN1, ZNF396, ZNF845, ZNF346, EOMES, E2F5, CSRNP2, HEY2, KLF1, TEAD4, ZNF354B, KDM2B, SP6, SPIC, ZNF700, ZNF578, ZHX3, MXI1, GATAD2B, ZNF502, ZNF322, HEY1, NCOA3, SOX1, ARID3B, MZF1, SHOX2, E2F1, KLF5, HHEX, ZNF664, MYOD1, SOHLH2, ZNF823, ZNF419, ARNT2, GCM1, LIN28A, ZNF487, GATA6, ZNF461, HMX1, ZBTB37, PROX1, ZNF841, MLX, PHOX2B, ZNF680, PRDM8, ATMIN, ATF2, YBX2, ATOH1, LTF, ZNF799, ZNF385B, TET3, CUX2, ZNF343, ZNF513, ZNF771, LHX9, CEBPB, ZNF596, EBF3, TBX3, MAFB, ZNF721, ZNF100, ZNF66, E2F2, ZNF385C, TSHZ3, ZNF674, EVX2, ZNF567, ZNF213, DMRTA1, DR1, PRRX1, AKAP8L, FOXD4L3, ZNF48, ZNF215, PAX5, ZNF277, ZNF7, ZNF630, ZNF430, SP4, ZNF257, ZNF524, ZNF790, ZNF37A, FOXD4L4, MLXIPL, NR0B1, ZNF837, RELA, ERF, ZNF256, HOXD9, ZNF335, ZNF557, TIGD3, ZNF74, SOX2, SOX21, PRDM9, PREB, FOXP4, POU2F2, ZNF518B, TET2, UNCX, ETS2, FOXA3, XBP1, ZNF708, TERF1, ZNF345, ZNF620, STAT2, DMBX1, VAX1, RREB1, ZNF75A, FOXF1, BATF2, OLIG3, RFX2, ETV4, ZUP1, TFCP2, ZBED5, POU2F3, ZNF20, ZNF565, TFAP2D, HMG20B, ARNT, ZNF550, FOXI2, HOXD10, MTF1, ZNF608, PAX9, ZNF705B, ZNF786, DMRT3, MEF2C, MSANTD4, ZNF549, CXXC5, HES7, REST, ZBTB17, THYN1, ZNF23, ZNF709, MBD4, ZNF384, MYBL1, ZNF583, POU5F2, MTERF2, NFATC2, IRX6, ZNF619, ZNF568, MESP2, GSC2, SP7, ZNF367, SKIL, NANOGP8, ZNF546, ZNF440, HOXA5, ZBED6, DBX2, PBX1, FOXD2, FIGLA, ATF4, GTF2IRD2B, BATF3, ZBED1, LHX6, NR1H2, FOXJ1, ZBTB7C, ETV3, SOX3, STAT6, ZNF414, ZNF696, ZNF28, DMRTC2, DOT1L, JUNB, STAT4, ZNF101, PAX8, ZNF394, ZSCAN9, EMX1, ZNF438, ZNF600, SIX6, ZBTB44, L3MBTL4, NR2E3, TCF24, ZSCAN26, ZSCAN29, NR2F1, ZEB2, ZNF579, HOXC4, RARG, ZNF563, FEV, NR6A1, TFAP2A, PAX1, ZBTB20, VSX2, ZNF197, PRDM2, POU6F1, ZNF483, NME2, ZBTB6, BHLHA15, PATZ1, MAX, ZMAT4, ZNF813
Column: 41467_2024_48929_MOESM7_ESM.xlsx-Supplemental-Table-S4_1-TF

Genes (20): CCDC51, LRRFIP1, NEDD9, PNPLA2, DOK3, CDC42EP3, G6PC3, CAPRIN2, TARDBP, MTA2, KBTBD2, TARBP1, TMEM154, KPNA5, SAT2, VIM, RPL18, ZBTB45, PLEKHF2, ZNF397
Column: 41467_2024_48929_MOESM11_ESM.xlsx-Sheet1-Unnamed_3

Paper: PMC11166648
